Paper: PMC12216387
Source: Rummagene, which extracts columns of genes from supplementary tables. Genes are given as human symbols even where the study used another organism, and not in the table's order.

Column: 41598_2025_Article_8316.nxml-Table_2-Name
Genes (5): ATG5 DDIT3 LAMP1 SQSTM1 TP53
